Source: Rummagene, which extracts columns of genes from supplementary tables. Genes are given as human symbols even where the study used another organism, and not in the table's order.

Genes (5): F3, F8, FANCB, FANCC, FANCD2
Column: main.nxml--Batch_code
Caption: tack free and homogenous. The observed physico-mechanical properties of FA1-FA4 films are summarized in **Table 3**  Physicomechanical properties of prepared mucoadhesive buccal filmsF3F8FA1FA2FA3FA4

Paper: PMC7000341
